Gene lists read by software from the paper's tables and supplementary files (Rummagene). Names were converted to human gene symbols, whatever the organism studied; row order is not kept.

Genes (2332): AAR2, AASDHPPT, AASS, ABCA2, ABCA8, ABCC1, ABCC5, ABHD14A, ABHD17B, ABHD3, ABLIM3, ABTB2, ACAN, ACAT2, ACLY, ACSL4, ACTB, ACTG1, ACYP1, ADAM23, ADAM33, ADAMTS14, ADAMTS20, ADAMTS4, ADAMTSL3, ADCK2, ADCY3, ADCY8, ADD3, ADGRE2, ADGRG1, ADH5, ADI1, ADIPOR2, AEBP2, AFAP1L2, AFF4, AFG2A, AFMID, AGBL4, AGFG1, AGK, AGMO, AGPAT4, AGPAT5, AGPS, AGTPBP1, AIMP1, AJAP1, AKAP8L, AKNAD1, ALDH18A1, ALDH1L2, ALDH2, ALDOA, ALDOC, ALKBH7, AMD1, AMER2, AMMECR1, AMOTL2, AMPD3, AMPH, ANAPC11, ANAPC5, ANGPTL2, ANKFN1, ANKRD13A, ANKRD36, ANKRD36C, ANKRD44, ANKRD55, ANKUB1, ANLN, ANP32A, ANP32B, ANTKMT, ANXA5, AOPEP, AP1S1, AP2A2, AP2M1, APCDD1, APEX1, APLP1, APLP2, APOD, APOE, APOLD1, APPL2, ARF1, ARF4, ARF5, ARHGAP1, ARHGAP24, ARHGAP33, ARHGAP35, ARHGAP5, ARHGDIA, ARHGEF2, ARHGEF26, ARHGEF7, ARID1A, ARID3B, ARID4B, ARL13B, ARL16, ARL2, ARL2BP, ARL4A, ARL6IP1, ARL6IP5, ARL6IP6, ARL8A, ARPC3, ARPC5, ARPP19, ARV1, ASAH1, ASCL1, ASPA, ASPN, ATAD2, ATAD5, ATE1, ATG2B, ATOX1, ATP1A1, ATP1A2, ATP1B1, ATP1B2, ATP5F1A, ATP5F1B, ATP5F1C, ATP5F1D, ATP5F1E, ATP5IF1, ATP5MC1, ATP5MC2, ATP5MC3, ATP5ME, ATP5MF, ATP5MG, ATP5MJ, ATP5MK, ATP5PB, ATP5PD, ATP5PF, ATP5PO, ATP6AP1, ATP6AP2, ATP6V0A2, ATP6V0B, ATP6V0E1, ATP6V0E2, ATP6V1D, ATP6V1E1, ATP6V1F, ATP6V1G1, ATP7A, ATR, ATRAID, ATRN, ATXN7L3B, AURKAIP1, B2M, B3GNT7, B4GAT1, BACE1, BACH1, BAMBI, BARD1, BASP1, BAX, BAZ1A, BAZ1B, BCAN, BCAP31, BCAR1, BCAT2, BCL2, BCL2L14, BEST1, BEST3, BEX1, BEX2, BEX3, BEX4, BEX5, BHLHE41, BICC1, BICD2, BIN1, BLOC1S1, BMAL2, BMP1, BMP8A, BMPER, BORCS5, BPNT2, BRCA1, BRCA2, BRD10, BRF1, BRIP1, BRK1, BSG, BTF3, BTG1, BTG3, BZW1, C11orf58, C11orf96, C12orf57, C12orf76, C18orf54, C19orf53, C1QBP, C1QL1, C1QL2, C1orf122, C21orf58, C21orf91, C5orf15, C9orf78, C9orf85, CA8, CABIN1, CABLES1, CABP1, CABYR, CACNA1B, CACNA1E, CACNB2, CACNG5, CACYBP, CADM4, CADPS, CADPS2, CALM1, CALM2, CALM3, CALR, CAMK2N1, CAMK2N2, CAMKMT, CAMLG, CANX, CAP1, CAPRIN1, CARHSP1, CARMIL1, CARNS1, CARS1, CASP2, CASP3, CASP8AP2, CAST, CAT, CATSPERG, CATSPERT, CAV3, CBR1, CBX1, CBX3, CCDC138, CCDC14, CCDC144A, CCDC148, CCDC15, CCDC18, CCDC47, CCDC61, CCDC85B, CCND1, CCND2, CCNE2, CCNI, CCP110, CCSER2, CCT2, CCT3, CCT4, CCT5, CCT6A, CCT7, CCT8, CD22, CD59, CD63, CD81, CD82, CD9, CDC37, CDC40, CDC42, CDC45, CDC50A, CDC7, CDCA7L, CDH18, CDH19, CDH3, CDIN1, CDK18, CDK19, CDK5RAP2, CDK8, CDKN1B, CDKN1C, CDV3, CEMIP2, CEND1, CENPC, CENPH, CENPI, CENPK, CENPM, CENPO, CENPP, CENPQ, CENPV, CEP104, CEP112, CEP128, CEP135, CEP152, CEP162, CEP192, CEP295, CEP57, CEP63, CEP78, CEP97, CERCAM, CFAP20, CFAP97, CFL1, CFL2, CFTR, CGGBP1, CHADL, CHAF1A, CHAMP1, CHCHD10, CHCHD2, CHD4, CHEK1, CHGB, CHLSN, CHMP1B, CHMP2A, CHST15, CHST3, CHSY3, CHTF18, CIAO2B, CILK1, CIP2A, CIRBP, CKAP4, CKB, CLDN10, CLDN11, CLDND1, CLIC4, CLINT1, CLIP3, CLMN, CLN8, CLSPN, CLSTN1, CLTA, CLTB, CLU, CMC2, CMSS1, CMTM3, CMTM5, CNBP, CNDP1, CNN3, CNOT10, CNP, CNPY2, CNTLN, CNTN2, CNTNAP4, CNTRL, COA3, COL16A1, COL18A1, COL27A1, COL4A3, COL4A4, COL4A5, COL9A2, COL9A3, COMMD4, COMT, COP1, COPE, COPRS, COPS2, COPS6, COPS9, COQ4, CORO1C, COX10, COX16, COX4I1, COX5A, COX5B, COX6A1, COX6B1, COX6C, COX7A2, COX7B, COX7C, COX8A, COXFA4, CPAP, CPE, CPEB1, CPEB2, CPM, CPNE2, CPNE3, CRACD, CRB1, CREB3L2, CRLF3, CRYAB, CRYL1, CSNK2B, CSPG5, CSRP1, CST3, CSTB, CTBP2, CTDSPL2, CTNNA3, CTNNAL1, CTPS1, CTSC, CTSD, CTSF, CTSL, CUEDC2, CUTA, CUX2, CWC15, CXADR, CXXC5, CYC1, CYCS, CYFIP2, CYLD, CYP7B1, CYTH1, DAAM2, DACH2, DAD1, DAPL1, DBF4, DBI, DCAF7, DCT, DCTN2, DCTN3, DCXR, DDB2, DDOST, DDRGK1, DDT, DDX11, DDX18, DDX24, DDX3X, DDX46, DEF8, DEGS1, DEK, DENND1B, DENND4A, DENND6A, DEPTOR, DERA, DGCR2, DGKB, DGKH, DHCR24, DHCR7, DHRS7, DHX36, DHX9, DIAPH1, DIAPH3, DIMT1, DIO2, DIXDC1, DLG1, DLL3, DMAC1, DNA2, DNAAF9, DNAH10, DNAH14, DNAJA1, DNAJA2, DNAJB1, DNAJB11, DNAJB2, DNAJC3, DNAJC6, DNAJC8, DNAJC9, DNM2, DNMT1, DNPH1, DOCK5, DOCK6, DONSON, DPF1, DPM2, DPM3, DPP7, DPY19L2, DPYD, DPYSL2, DRAP1, DSCC1, DSN1, DSTN, DSTYK, DTL, DTNBP1, DUOX1, DUSP22, DUT, DYNC1I2, DYNLL1, DYNLL2, DYNLRB1, DYNLT1, E2F1, E2F3, ECH1, ECHS1, ECI1, ECM2, ECT2, EDEM2, EDF1, EEF1A1, EEF1A2, EEF1B2, EEF2, EEIG1, EFCAB14, EFR3B, EHD1, EHD3, EID1, EIF1, EIF1AX, EIF1B, EIF2S2, EIF3G, EIF3J, EIF3K, EIF4A1, EIF4A2, EIF4E, EIF4G2, EIF5, EIF5A, ELAPOR2, ELF1, ELFN2, ELL2, ELMO2, ELOB, ELOVL1, ELOVL7, EMC10, EMC3, EMC4, EMC6, EMC7, EMP2, ENC1, ENDOG, ENHO, ENO1, ENOSF1, ENPP2, ENPP6, ENY2, EPB41, EPB41L1, EPB41L2, EPB41L3, EPHA5, EPHB1, EPHB2, EPM2AIP1, EPS15, EPS8, ERBB3, ERGIC2, ERH, ERI2, ERICH1, ERLEC1, ERMN, ERP29, ESR2, ETFB, EWSR1, EXO1, EXOC2, EXOC6, EXOSC10, EXOSC8, EYA2, EYS, EZH2, FA2H, FAAH, FABP5, FABP7, FAHD2B, FAIM2, FAM107B, FAM110C, FAM111A, FAM111B, FAM124A, FAM13C, FAM178B, FAM181B, FAM184A, FAM222A, FAM227B, FAM32A, FAM53B, FAM89A, FANCA, FANCB, FANCC, FANCD2, FANCI, FANCL, FANCM, FAR1, FAR2, FARSB, FAT3, FAU, FBLN7, FBN1, FBXO21, FBXO32, FCHO1, FDFT1, FDPS, FEZ1, FEZ2, FGD3, FGF1, FGFR2, FHIP1A, FIBIN, FIBP, FIGN, FIGNL1, FILIP1L, FIRRM, FIS1, FKBP2, FKBP3, FKBP4, FKBP5, FKBP8, FLACC1, FLT3, FMN1, FNIP1, FNIP2, FNTA, FOLH1, FREM2, FREM3, FRG1, FRMD4B, FRMD5, FRMD6, FRYL, FSCN1, FSD1L, FTCDNL1, FTH1, FTL, FUT9, FXYD6, G3BP2, GABARAPL2, GABBR2, GADD45GIP1, GAL3ST1, GALNT1, GALNT15, GALNT3, GALNTL6, GAPDH, GAPVD1, GART, GAS6, GAS7, GDI1, GEN1, GFPT2, GGCT, GGH, GHITM, GHR, GINS1, GINS2, GINS3, GIPC1, GLDN, GLIPR2, GLIS3, GLMN, GLRA2, GLRX5, GLTP, GLUL, GLYATL2, GMNN, GMPS, GNAI1, GNAI2, GNAO1, GNAS, GNB1, GNB4, GNG2, GNG3, GNG4, GNL2, GOLGA4, GOLGA7, GOLIM4, GPATCH11, GPATCH2, GPC1, GPC3, GPC5, GPC6, GPD1, GPD2, GPNMB, GPR137C, GPR17, GPR180, GPR37, GPR37L1, GPR62, GPT2, GPX1, GPX4, GRAMD1C, GRHPR, GRIA1, GRIN2A, GRINA, GRIP1, GRK4, GRM3, GRM8, GSE1, GSN, GSTCD, GSTK1, GSTM3, GSTO1, GSTP1, GTF2H1, GTF3C6, GUK1, GYPB, H1-10, H1-4, H2AC6, H2AZ1, H2AZ2, H3-3B, H4C3, HABP4, HACD3, HACL1, HACL2, HAS2, HAT1, HAUS1, HAUS6, HAUS8, HAX1, HBEGF, HCAR1, HDAC2, HDAC9, HDHD2, HEATR3, HELLS, HELZ, HEPN1, HES6, HEY1, HHIP, HIGD2A, HINT1, HIPK2, HLA-A, HLA-C, HLCS, HMG20B, HMGB1, HMGCR, HMGCS1, HMGN1, HMGN2, HMGXB4, HNRNPA0, HNRNPAB, HNRNPDL, HNRNPF, HNRNPK, HNRNPU, HOOK3, HPRT1, HPS3, HPS5, HS3ST3B1, HS3ST4, HS3ST5, HSBP1, HSP90AA1, HSP90AB1, HSP90B1, HSPA12A, HSPA4, HSPA5, HSPA8, HSPB1, HSPD1, HSPE1, HSPH1, HTRA1, HUS1, HYAL1, IARS1, ICOSLG, IDH3G, IDI1, IFI27L2, IFI44, IFI6, IFIT1, IFNGR1, IFNGR2, IFT25, IGDCC3, IGF2BP2, IGSF11, IGSF9B, IK, IKBKB, IKZF2, IL17RB, ILDR2, ILF2, ILKAP, IMMP2L, IMMT, IMP3, INAVA, INF2, INPP4B, INPPL1, INSIG1, INSYN2A, INTS13, IPO5, IPO9, IQCB1, IQCJ-SCHIP1, IQGAP1, IQSEC1, IRAK4, IRS1, ISCU, ISG15, ISOC2, ITGA8, ITGB1, ITGB3BP, ITM2A, ITM2B, ITM2C, ITPR1, JARID2, JAZF1, JCAD, JTB, JUN, JUND, KANK2, KCNF1, KCNH1, KCNJ16, KCNJ3, KCNMB4, KCNN2, KCNQ1, KCNQ5, KCNS3, KCNT2, KCTD16, KCTD2, KDELR1, KDM4C, KDM6B, KHDC1, KHDRBS2, KIAA0232, KIAA0930, KIAA1328, KIAA1549, KIAA1755, KIF13B, KIF15, KIF1A, KIF20B, KIF21A, KIF21B, KIF22, KIF24, KIF6, KIRREL3, KLF13, KLHL1, KLHL22, KLHL29, KLHL35, KLHL5, KNTC1, KPNB1, KRCC1, KRT10, KY, L2HGDH, L3MBTL1, LACTB, LAGE3, LAMA2, LAMB1, LAMP1, LAMP2, LAMTOR1, LAMTOR2, LAMTOR4, LAMTOR5, LAPTM4A, LAPTM4B, LARP6, LARS1, LCLAT1, LCORL, LDB3, LDHB, LDLR, LEPROT, LGALS3BP, LGI3, LGR4, LIG1, LIMA1, LIMCH1, LIMD1, LIMS2, LIN52, LIN54, LIN9, LINGO1, LIPA, LMNB1, LMO4, LMTK1, LNX1, LOC389831, LPAR1, LPL, LRCH3, LRFN2, LRFN5, LRIG2, LRMDA, LRP6, LRPAP1, LRR1, LRRC1, LRRN3, LRRTM1, LRRTM2, LSM3, LSM4, LSM7, LSS, LTN1, LY6H, LYPD6, MACO1, MACROH2A1, MAG, MAGED2, MAGEF1, MAGEH1, MAGI3, MAK, MAL, MAN1A2, MAN1C1, MAN2A1, MAN2A2, MANF, MAP1A, MAP1B, MAP1LC3B, MAP3K20, MAP4K4, MAP6, MAP6D1, MAP7, MAP7D1, MAPRE2, MARCHF3, MARCHF8, MARCKS, MARCKSL1, MASTL, MAT2A, MAX, MB21D2, MBP, MCM10, MCM2, MCM3, MCM4, MCM5, MCM6, MCM7, MCM8, MDFI, MDH1, MDH2, MEIS1, MEIS2, MELK, MESD, METAP2, METRN, METTL26, MEX3B, MFF, MFSD12, MGME1, MGMT, MGST1, MGST3, MICAL1, MICAL3, MICOS13, MICU1, MID1, MIDN, MINK1, MIPOL1, MIS18BP1, MLEC, MLF2, MLLT11, MLXIP, MMAB, MMS19, MMS22L, MND1, MNS1, MOB3B, MOBP, MORF4L1, MPC2, MPG, MPP7, MPZL1, MRE11, MRFAP1, MROH9, MRPL16, MRPL18, MRPL20, MRPL22, MRPL27, MRPL40, MRPL41, MRPL43, MRPL44, MRPL51, MRPL52, MRPL57, MRPS21, MRPS26, MRPS34, MSH2, MSH6, MSMO1, MT1E, MT1M, MT1X, MT2A, MT3, MTBP, MTCH1, MTCL1, MTCL2, MTF2, MTHFD1, MTHFD1L, MTMR2, MTPN, MVB12B, MVK, MXRA7, MYBL1, MYCL, MYDGF, MYL12B, MYL6, MYL6B, MYO16, MYO1D, MYO1E, MYO9A, MYO9B, MYRF, MYRIP, MZT2B, NAA25, NAA38, NAALAD2, NACA, NAP1L1, NAP1L3, NAP1L4, NAP1L5, NAPEPLD, NARS1, NASP, NAV3, NAXE, NCALD, NCAPD3, NCAPG2, NCKAP1, NCOA7, NDC1, NDN, NDRG2, NDRG3, NDRG4, NDUFA1, NDUFA11, NDUFA12, NDUFA2, NDUFA3, NDUFA5, NDUFA6, NDUFA8, NDUFAB1, NDUFAF2, NDUFAF3, NDUFAF6, NDUFB1, NDUFB10, NDUFB11, NDUFB2, NDUFB3, NDUFB4, NDUFB5, NDUFB6, NDUFB7, NDUFB9, NDUFC1, NDUFC2, NDUFS2, NDUFS3, NDUFS5, NDUFS6, NDUFS7, NDUFS8, NDUFV1, NECAB1, NECTIN3, NEDD8, NELL1, NEMP1, NENF, NEO1, NEU4, NFASC, NFATC2IP, NFE2L1, NFE2L2, NFIX, NFKBIA, NHLRC3, NHP2, NHSL2, NICOL1, NID2, NKAIN2, NKAIN4, NKD1, NKX2-2, NKX6-2, NLGN2, NLRP1, NME1, NME3, NOL4L, NOL7, NOMO1, NOMO3, NOP10, NOP14, NOP56, NOP58, NPAS1, NPAT, NPDC1, NPHP3, NPM1, NREP, NRIP1, NSA2, NSD2, NSUN6, NT5C3A, NUAK1, NUCKS1, NUCLEOLIN, NUDC, NUFIP2, NUMA1, NUP107, NUP155, NUP205, NUP210, NUP85, OAZ1, OGN, OGT, OIP5, OLFM1, OLIG1, OLIG2, OMD, OMG, OPALIN, ORC3, ORC6, ORMDL1, OSBP2, OSBPL1A, OSBPL3, OSBPL9, OST4, OTUD7B, OXCT1, P2RX7, P2RY14, P3H2, P4HB, PA2G4, PABPC1, PABPC4, PACC1, PACS2, PADI2, PAK1IP1, PALS1, PAN3, PAPSS1, PAPSS2, PAQR4, PARD3B, PARD6G, PARK7, PARP1, PARP2, PARP4, PARP8, PARPBP, PAXBP1, PBX3, PCBP1, PCDH11X, PCDH11Y, PCDH17, PCDHGC3, PCLO, PCMT1, PCNA, PCNT, PCSK1N, PCYOX1, PDAP1, PDCD5, PDCD6, PDCD6IP, PDE1A, PDE1C, PDE2A, PDE3A, PDE3B, PDE5A, PDGFA, PDHB, PDIA3, PDIA4, PDIA6, PDK2, PDS5B, PDSS1, PDXDC1, PDZRN3, PEA15, PEBP1, PEG10, PELI1, PELI2, PFDN1, PFDN2, PFDN5, PFDN6, PFN1, PFN2, PGK1, PGLS, PGM3, PGP, PGRMC1, PHAF1, PHB1, PHC2, PHF19, PHGDH, PHLDA1, PHLDB1, PHPT1, PHTF1, PHTF2, PHYHIPL, PI4K2B, PIEZO2, PIGC, PIGM, PIGX, PIK3C2B, PIK3R3, PIM3, PIN1, PITHD1, PJA2, PKM, PKP4, PLA2G6, PLAAT1, PLAAT3, PLAT, PLCE1, PLCG2, PLCL2, PLCXD1, PLD1, PLEKHA1, PLEKHA6, PLEKHG1, PLEKHG3, PLLP, PLP1, PLPP1, PLPP2, PLSCR1, PLXNB1, PMEPA1, PMP2, PMP22, PNKD, PNMA1, PNN, PNPLA8, PNRC1, PODXL2, POLA1, POLA2, POLB, POLD3, POLE, POLE2, POLN, POLQ, POLR2F, POLR2I, POLR2J, POLR2K, POLR2L, POLR3H, POMP, PON2, POP7, POU3F2, PPA1, PPARGC1A, PPDPF, PPFIBP1, PPFIBP2, PPHLN1, PPIA, PPIB, PPIF, PPM1B, PPM1D, PPM1E, PPM1G, PPM1L, PPP1R12B, PPP1R14A, PPP1R14B, PPP1R16B, PPP1R1C, PPP2CA, PPP2CB, PPP2R1B, PPP2R3B, PPP5C, PPT1, PRAG1, PRDM5, PRDX1, PRDX2, PRDX5, PRDX6, PRELID1, PREPL, PRICKLE1, PRIM1, PRIM2, PRIMA1, PRIMPOL, PRKAR1B, PRKCSH, PRKCZ, PRKDC, PRKG2, PRMT1, PRNP, PRPF6, PRRC2C, PRSS48, PRTFDC1, PSAP, PSEN1, PSG8, PSIP1, PSMA4, PSMA7, PSMB1, PSMB3, PSMB4, PSMB5, PSMB6, PSMC3, PSMC4, PSMC5, PSMD2, PSMD4, PSMD7, PSMD8, PSME1, PSMG4, PTGDS, PTGES3, PTGR1, PTMA, PTMS, PTN, PTOV1, PTPN1, PTPN11, PTPN13, PTPN2, PTPRO, PTPRS, PTPRT, PTTG1IP, PUF60, PXDN, PYURF, QDPR, RAB11A, RAB11B, RAB14, RAB2A, RAB33A, RAB5C, RAB7A, RAB8A, RABAC1, RABEP2, RAC1, RACK1, RAD18, RAD23A, RAD51AP1, RAD51B, RAD51C, RAD54B, RALGDS, RALY, RAMP1, RAN, RANBP1, RANBP17, RANGAP1, RAP1GDS1, RAP2A, RAPGEF1, RAPGEF2, RAPGEF5, RAPH1, RARRES2, RASD1, RASGEF1B, RASGEF1C, RASGRF1, RASGRF2, RASGRP3, RB1, RBBP4, RBBP8, RBM22, RBM27, RBM42, RBM8A, RBMS3, RBP1, RBPJ, RBX1, RCL1, RCN1, RDH11, RDX, REC8, RECQL, REDIC1, REEP1, REEP3, REEP5, RELL1, RELT, RER1, RERG, RETREG1, REX1BD, REXO5, RFC1, RFC2, RFC3, RFC4, RFC5, RFFL, RFWD3, RFX2, RFX4, RGCC, RGL1, RGMB, RGR, RGS16, RGS22, RHBDL3, RHCG, RHEB, RHOA, RHOB, RHOBTB1, RHOC, RICTOR, RIF1, RINL, RIOK3, RMI1, RNASEH2A, RNASEH2B, RNASEH2C, RND2, RNF122, RNF13, RNF144A, RNF168, RNF181, RNF187, RNF2, RNF216, RNF220, RNF7, RNH1, RNMT, ROBO2, ROMO1, RPA1, RPAIN, RPL10, RPL10A, RPL11, RPL12, RPL13, RPL13A, RPL14, RPL15, RPL18, RPL18A, RPL19, RPL21, RPL22, RPL23, RPL23A, RPL24, RPL26, RPL27, RPL27A, RPL28, RPL29, RPL3, RPL30, RPL32, RPL34, RPL35, RPL35A, RPL36, RPL36AL, RPL37, RPL37A, RPL38, RPL4, RPL5, RPL6, RPL7, RPL7A, RPL8, RPL9, RPLP0, RPLP1, RPLP2, RPRM, RPS11, RPS12, RPS13, RPS14, RPS15, RPS15A, RPS16, RPS19, RPS19BP1, RPS2, RPS20, RPS21, RPS23, RPS24, RPS25, RPS26, RPS27, RPS27A, RPS27L, RPS28, RPS29, RPS3, RPS3A, RPS4X, RPS5, RPS6, RPS7, RPS8, RPS9, RPSA, RRAGA, RRAS2, RRBP1, RRM1, RSL24D1, RSRC1, RSRC2, RSRP1, RSU1, RTF1, RTKN, RTKN2, RTL8C, RTN4, RTRAF, RTTN, RXYLT1, RYBP, RYR1, RYR2, S100A1, S100A16, S100A6, S100B, S100PBP, SACK1D, SAE1, SAMD12, SAMD4B, SAMHD1, SANBR, SAP18, SAP30, SARAF, SARS1, SART1, SAT1, SAT2, SATB2, SBDS, SC5D, SCAMP2, SCAND1, SCARB1, SCARB2, SCD, SCG2, SCG3, SCG5, SCLT1, SCN9A, SCOC, SCRG1, SCUBE1, SCUBE2, SDC3, SDF2L1, SDK1, SEC11C, SEC14L1, SEC14L5, SEC31B, SEC61B, SEC61G, SEC62, SECISBP2L, SEL1L, SELENOH, SELENOK, SELENOM, SELENOP, SELENOS, SELENOT, SELENOW, SEMA3B, SEMA3D, SEMA3E, SEMA4C, SEMA4D, SEMA5B, SEMA6D, SEPTIN10, SEPTIN4, SEPTIN5, SEPTIN7, SERBP1, SERF2, SERINC1, SERINC5, SERPINE2, SERPINI1, SET, SEZ6L2, SF1, SF3B2, SF3B3, SF3B5, SF3B6, SFI1, SFRP1, SGCB, SGCE, SGCZ, SGK2, SGO2, SGTA, SH2B3, SH3BGRL3, SH3BP4, SH3GL3, SH3PXD2A, SH3RF3, SH3TC2, SHD, SHISA4, SHISA6, SHKBP1, SHMT1, SHOC1, SHROOM4, SHTN1, SIM2, SIMC1, SIPA1L2, SIRT2, SKA2, SKIL, SKP1, SLBP, SLC12A2, SLC13A3, SLC16A10, SLC1A1, SLC20A1, SLC22A15, SLC22A17, SLC22A23, SLC24A2, SLC25A11, SLC25A13, SLC25A21, SLC25A3, SLC25A4, SLC25A5, SLC25A6, SLC27A4, SLC2A13, SLC31A2, SLC35D4, SLC39A7, SLC3A2, SLC44A1, SLC44A5, SLC45A3, SLC48A1, SLC4A10, SLC4A4, SLC5A11, SLC7A14, SLC8A2, SLCO1A2, SLCO3A1, SLF1, SLIRP, SLIT2, SLITRK2, SLX4IP, SMAD2, SMARCA4, SMARCA5, SMARCD1, SMC1A, SMC2, SMC3, SMC4, SMC5, SMC6, SMURF1, SNRNP27, SNRPB, SNRPB2, SNRPD1, SNRPD2, SNRPD3, SNU13, SNX1, SNX17, SNX18, SNX3, SNX30, SOD1, SON, SORD, SOX10, SOX2, SOX4, SOX8, SPARC, SPARCL1, SPATA13, SPATS2, SPCS1, SPCS2, SPCS3, SPDYE2, SPDYE3, SPECC1, SPHKAP, SPINT2, SPMIP2, SPMIP4, SPNS2, SPOCK2, SPON1, SPPL3, SPRY2, SPSB1, SPSB4, SPTBN1, SPTLC2, SQLE, SQSTM1, SRGAP1, SRI, SRM, SRP14, SRP9, SRPRB, SRSF11, SRSF3, SRSF7, SRSF9, SSB, SSNA1, SSPN, SSR2, SSR3, SSR4, ST13, ST18, ST3GAL3, ST6GALNAC3, STAG3, STAMBP, STARD9, STAT1, STAT2, STAT6, STIL, STK10, STK17A, STK3, STK38L, STMN1, STMN3, STMN4, STRADB, STRAP, STRIP2, STRN, STUB1, STX4, STXBP3, STXBP5, SUB1, SUFU, SUMF1, SUMF2, SUMO2, SUN2, SUPT16H, SUSD4, SUSD6, SUZ12, SV2A, SVIL, SYAP1, SYF2, SYN3, SYNC, SYNDIG1, SYNE2, SYNGR2, SYNJ2, SYT1, SYT11, TADA2A, TAF3, TAF4B, TAF7, TALDO1, TANGO2, TBC1D1, TBC1D8, TBCB, TBL1X, TBPL1, TCEA2, TCEAL2, TCEAL3, TCEAL4, TCEAL5, TCEAL7, TCEAL8, TCEAL9, TCF19, TCF20, TCF7L1, TCF7L2, TCP11L2, TDG, TECPR2, TECR, TENM1, TENM2, TENM4, TERF2IP, TESK2, TF, TFDP1, TFEB, TGDS, TGFB1, TGFBR1, TGFBR2, TGOLN2, THBS2, THRA, THY1, THYN1, TIGAR, TIMELESS, TIMM13, TIMM50, TIMM8B, TIMP1, TIMP2, TIMP3, TIMP4, TJAP1, TKT, TLE5, TLN1, TM7SF2, TM7SF3, TM9SF3, TMA7, TMBIM6, TMC6, TMCC3, TMCO1, TMED10, TMED2, TMED3, TMED4, TMED9, TMEFF2, TMEM100, TMEM106C, TMEM116, TMEM121, TMEM123, TMEM125, TMEM132A, TMEM135, TMEM144, TMEM147, TMEM14C, TMEM151A, TMEM160, TMEM163, TMEM165, TMEM167A, TMEM168, TMEM176B, TMEM179B, TMEM184B, TMEM205, TMEM208, TMEM235, TMEM258, TMEM50A, TMEM59, TMEM59L, TMEM63A, TMEM87A, TMEM97, TMEM98, TMEM9B, TMOD1, TMPO, TMPRSS5, TMT1A, TMTC1, TMTC2, TMTC4, TNFAIP6, TNFRSF21, TNS1, TNS2, TNS3, TOM1L1, TOMM20, TOMM7, TOP1, TOP3A, TOP6BL, TOPBP1, TP53RK, TP53TG5, TPCN2, TPGS2, TPI1, TPP2, TPPP, TPRN, TPST1, TPT1, TRA2B, TRAF3, TRAF3IP2, TRAFD1, TRAK2, TRAPPC10, TREH, TRHDE, TRIM13, TRIM16, TRIM45, TRIP12, TRIR, TRIT1, TRMT9B, TRPM3, TRUB2, TSBP1, TSC22D2, TSC22D3, TSC22D4, TSHZ2, TSLIG3A, TSPAN15, TSPAN3, TSPAN5, TSPAN7, TTC39C, TTC6, TTC9B, TTF1, TTF2, TTLL11, TTLL5, TTLL7, TTLL9, TTPA, TTYH1, TTYH2, TUBA1A, TUBA1B, TUBB2A, TUBB2B, TUBB4A, TUBB4B, TUBGCP3, TUFM, TXN2, TXNDC11, TXNIP, TXNRD1, TYMS, U2AF2, UBA52, UBB, UBC, UBE2D3, UBE2E1, UBE2G1, UBE2M, UBL5, UBTD1, UBTF, UBXN1, UCHL1, UCK1, UCK2, UFC1, UFL1, UGDH, UGT8, UHRF1, ULK4, UQCR10, UQCRB, UQCRC1, UQCRFS1, UQCRH, UQCRQ, URI1, URM1, USP1, USP11, USP22, USP25, USP37, USP39, USP49, UTRN, VAMP2, VAPB, VASH1, VAT1, VAV3, VBP1, VCP, VDAC1, VDAC2, VDAC3, VEGFB, VPS28, VPS35, VPS37B, VRK1, VRK2, VSTM2B, VWA1, VXN, WASF1, WBP1L, WBP2, WDHD1, WDR45, WDR62, WDR76, WDR83OS, WEE1, WIPF1, WLS, WNT5A, WRN, XK, XNDC1N, XPNPEP1, XPO1, XRCC2, XRCC3, XRCC6, XRN2, XYLB, YBX1, YIF1A, YIPF3, YIPF6, YPEL2, YPEL3, YWHAB, YWHAE, YWHAZ, ZBTB1, ZBTB16, ZBTB24, ZBTB43, ZC3H15, ZCCHC10, ZCCHC17, ZDHHC15, ZDHHC2, ZDHHC3, ZDHHC9, ZFAND5, ZFAND6, ZFP36L2, ZFTRAF1, ZGRF1, ZKSCAN1, ZMYM5, ZNF100, ZNF107, ZNF146, ZNF213, ZNF22, ZNF257, ZNF3, ZNF365, ZNF367, ZNF385B, ZNF385D, ZNF397, ZNF428, ZNF43, ZNF431, ZNF469, ZNF488, ZNF516, ZNF519, ZNF536, ZNF565, ZNF577, ZNF608, ZNF611, ZNF649, ZNF66, ZNF678, ZNF680, ZNF681, ZNF682, ZNF700, ZNF714, ZNF718, ZNF724, ZNF726, ZNF730, ZNF736, ZNF738, ZNF800, ZNF827, ZNF83, ZNF85, ZNF850, ZNF90, ZNHIT1, ZNRF1, ZNRF2, ZRANB3, ZWILCH
Column: media-3.xlsx-OPC-gene
Caption: other studies, thereby uniformly annotating all datasets to the 82 cell types (Figure 1D; **Table S3**)

Paper: PMC10274680 (part 2 of 3)
